Gene lists read by software from the paper's tables and supplementary files (Rummagene). Names were converted to human gene symbols, whatever the organism studied; row order is not kept.

Genes (9): PTK2B, VIM, TGFB1, KDR, PTK2, VEGFA, ACTB, CDC42, BCAS3
Column: mmc4.xlsx-Tabelle1-Gene_Symbol
Caption: (>0.5 |log FC|) were only present in PTK2B (−1 logFC) and vimentin (0.52 logFC) (**Table S5**)  Table S5. Comparison of proposed key interaction partners of BCAS3 in RNA-seq, nanoLC-MS/MS, and the knockout mouse model

Paper: PMC8206390
